Paper: PMC5854588
Gene lists read by software from the paper's tables and supplementary files (Rummagene). Names were converted to human gene symbols, whatever the organism studied; row order is not kept.

Column: 41598_2018_Article_22681.nxml--Gene
Caption: Briefly, the samples were prepared with RNA isolation reagent and extracted with chloroform after **1**  Primer sequences used in qPCR analysisGAPDHCD44HAS1HAS2HAS3HYAL1HYAL2HYAL3MMP1MMP2MMP9
Genes (11): CD44 GAPDH HAS1 HAS2 HAS3 HYAL1 HYAL2 HYAL3 MMP1 MMP2 MMP9
